Gene lists read by software from the paper's tables and supplementary files (Rummagene). Names were converted to human gene symbols, whatever the organism studied; row order is not kept.

Genes (17): CDKN1A, COL14A1, DAZL, FAM111B, GCNA, H1-2, H1-4, H1-6, HMGN5, MDM2, MYBL2, OR2L3, PCNA, PNMA5, PPP1R27, TK1, TKTL1
Column: mmr-16-01-0281.nxml--Gene
Caption: 20 nodes according to connections with other nodes in the network are presented in **Table IV**  Top 20 most significant nodes according to degreeTAF1CTCFC-MYCFOXA1RAD21CEBPBPCNAHEY1NRSFFANCIPU.1STAT3CXCL2THBS1HIST1H4HNAMPTRPL36ALHIST1H1EGABPCCNE2

Genes (18): CCNE2, CEBPB, CTCF, CXCL2, FANCI, FOXA1, H1-4, H4C8, HEY1, NAMPT, PCNA, RAD21, REST, RPL36AL, SPI1, STAT3, TAF1, THBS1
Column: mmr-16-01-0281.nxml--Node

Paper: PMC5482123
